Gene lists read by software from the paper's tables and supplementary files (Rummagene). Names were converted to human gene symbols, whatever the organism studied; row order is not kept.

Genes (1162): ABAT, ABCA12, ABCA5, ABCB10, ABHD17C, ABHD2, ABI3BP, ABR, ACBD7, ACKR3, ACP5, ACSL6, ACSM3, ACTL6B, ACTL8, ACTN2, ACVRL1, ADAM23, ADAMTS1, ADAMTS19, ADAMTS2, ADAMTSL3, ADCY1, ADCY6, ADCYAP1, ADD2, ADGRA2, ADGRE5, ADGRL3, ADI1, ADORA1, ADORA2A, ADPRHL1, ADRA2A, ADRB2, AEBP1, AFAP1L1, AGAP1, AGAP2, AGPAT2, AGT, AHNAK, AJUBA, AK6, AKAP12, AKR1C1, AKR1C2, AKR1C3, AKR1C4, AKR7A3, ALDH1L1, AMACR, AMH, AMOT, AMOTL2, ANTXR1, AOX1, AP3B2, APLN, APOBEC3B, AQP2, AQP5, ARG2, ARHGAP10, ARHGAP18, ARHGAP24, ARHGAP32, ARHGAP36, ARHGDIB, ARHGEF10L, ARHGEF6, ARL15, ARL4C, ARNT2, ARRDC2, ARSD, ASAP3, ASCL1, ASPDH, ASPHD2, ATL3, ATOSB, ATP2B3, ATP2B4, ATP6V1G2, AXIN2, AXL, B3GALT2, B3GAT1, B3GAT3, B4GALNT3, BAIAP2, BBS12, BCHE, BCL2L11, BCL6B, BDH2, BDKRB2, BEGAIN, BEND4, BMERB1, BMP7, BMP8B, BOC, BST2, BTBD1, BTBD17, BTG3, BTN3A3, C11orf87, C12orf60, C14orf39, C1QTNF5, C1R, C1orf226, C2CD2, C3orf18, C5, C7, C9orf85, CA10, CA9, CABP7, CACHD1, CACNA1C, CACNA1G, CACNG2, CADM2, CALCRL, CALHM6, CALY, CAMK2N1, CARS2, CASKIN1, CBLB, CBR3, CCBE1, CCDC149, CCDC15, CCDC181, CCDC184, CCDC3, CCDC88C, CCND1, CCSER1, CD101, CD200, CD276, CD40, CD55, CD58, CD74, CD79B, CD99, CDC50A, CDCA7L, CDH10, CDH11, CDH12, CDH7, CDHR3, CDK10, CDK9, CDKN2A, CDKN2B, CERS1, CERS3, CFAP300, CFAP46, CFAP77, CGN, CGNL1, CHAT, CHGB, CHRM3, CHST1, CHST15, CHST7, CHST8, CISD1, CLCN4, CLCNKA, CLDND1, CLMB, CLMP, CLVS1, CMBL, CMC4, CMKLR1, CMKLR2, CMPK2, CMTM4, CMTM7, CMTM8, CNIH2, CNN3, CNNM1, CNTN2, CNTN4, CNTNAP2, CNTNAP5, COBLL1, COL27A1, COL6A6, COLEC12, COLQ, COPZ2, CORO2B, COX17, COX4I2, CPE, CPEB1, CPED1, CPLX1, CPNE7, CPOX, CPT1C, CPVL, CRABP1, CRABP2, CRACR2A, CRB2, CREG1, CRH, CRISPLD1, CRYAB, CRYGD, CRYL1, CSRP1, CSRP2, CTDSPL, CX3CL1, CXCL12, CYB561, CYBB, CYP4V2, CYP7B1, CYSLTR2, DAGLA, DCHS1, DCLK1, DCN, DCP1B, DDO, DDR1, DDX25, DEFB1, DENND2A, DGKB, DGKH, DHRS2, DIPK1B, DIPK2A, DKK1, DLG2, DMD, DMTN, DNAJA4, DNAJC6, DNALI1, DOCK11, DOCK4, DOK1, DOK4, DOP1B, DPT, DRGX, DSC3, DSE, DTNA, DTX1, DTX3L, DUSP10, DUSP22, DYNC2H1, DYRK4, EBF4, ECI2, ECM1, EDIL3, EFCAB10, EFNB2, EGFL7, EGFLAM, ELAVL2, ELF1, ELN, EMILIN1, EMP3, ENOX1, ENPP2, ENTPD3, EPAS1, EPB41L1, EPB41L3, EPB41L4B, EPHA2, EPHA6, EPHB1, EPHX1, ERBB4, ESAM, ESYT3, ETNK2, EVA1B, EVA1C, EVI5L, EXOC6B, EXPH5, FAAH, FAIM2, FAM124B, FAM163B, FAM169A, FAM171A1, FAM229B, FAM47E-STBD1, FAM50B, FAM78A, FAM89A, FAR2, FAT1, FBLN2, FBN1, FBXO32, FBXO4, FCN2, FES, FEV, FFAR2, FGD4, FGD5, FGF1, FGF13, FGF2, FGFR1OP2, FGL1, FHAD1, FILIP1L, FKBP1B, FLNC, FLRT2, FMN2, FMNL1, FMNL2, FMOD, FNDC5, FOXD1, FRAS1, FREM1, FRMD4B, FRZB, FSHR, FSTL1, FUCA1, FUT9, FXYD5, FYCO1, GAB3, GABARAPL1, GABRA1, GABRB1, GABRG2, GADD45G, GAL3ST3, GALNT13, GALNT18, GALNT7, GALNTL6, GALR1, GARIN1A, GATA2, GBGT1, GCA, GCH1, GDF15, GDNF, GEM, GFOD1, GFRA3, GJD2, GLB1L2, GLIPR2, GMDS, GNAI1, GNAQ, GNB3, GNG11, GNPTAB, GOLGA7B, GOLGA8B, GPC2, GPC3, GPC5, GPD1L, GPD2, GPR137B, GPR156, GPR161, GPR171, GPR85, GPRC5B, GPRC5C, GREB1, GRIA2, GRIN1, GRM7, GSDMD, GSN, GUCA1A, GXYLT2, H1-0, H2AJ, H4C16, HACD2, HAND2, HAPLN1, HBQ1, HCN1, HCN2, HEG1, HES6, HEY1, HGF, HIVEP2, HIVEP3, HLF, HOMER1, HOXA5, HOXA6, HOXC13, HOXD11, HRK, HS3ST3A1, HS6ST3, HSD17B3, HSPA1A, HSPA2, HSPB8, HTR1E, HTR3A, HTRA1, HYCC1, HYKK, HYLS1, ID1, IFI16, IFI30, IFI35, IFT74, IGDCC4, IGFBP4, IGFBP7, IGFBPL1, IGLON5, IGSF1, IGSF9, IGSF9B, IL10RA, IL13RA2, IL17RD, IL2RB, IL6R, IMPA2, INHBA, INKA2, INSM1, IPMK, IQGAP1, IQSEC2, IQSEC3, IRAG1, IRX6, ISG15, ISYNA1, ITGA11, ITGA3, ITGA6, ITGB3, ITPR3, ITPRIPL2, JADE2, JAG2, JAK2, JAKMIP3, KANK2, KATNAL1, KATNAL2, KCNC4, KCND3, KCNG1, KCNG3, KCNJ14, KCNK1, KCNK10, KCNK12, KCNK3, KCNN4, KCNQ5, KCNT1, KCNV2, KCTD12, KHK, KIAA0040, KIAA0825, KIF27, KIRREL1, KLF11, KLHDC8A, KLHL35, KLHL4, KLHL5, KRAS, KRT19, KRT32, L3MBTL3, L3MBTL4, LACC1, LAG3, LARGE1, LBH, LCN1, LCN6, LCP1, LDAF1, LDB3, LDHAL6A, LGR6, LHX9, LIMD2, LIN7A, LINGO2, LINGO4, LINS1, LITAF, LIX1, LLGL2, LMCD1, LMO2, LMO3, LNP1, LOC730098, LONRF2, LOX, LOXL1, LOXL3, LPAR3, LPIN3, LPP, LRIG1, LRP12, LRP4, LRP6, LRRC4C, LRRC7, LRRIQ1, LRRTM1, LTBP1, LTBR, LUM, LYN, LYST, LZTS3, MACROH2A2, MAFF, MAGEA2B, MAGED4, MAGED4B, MAGI1, MAMDC4, MAN2B2, MAOA, MAP1B, MAP1LC3A, MAP3K9, MAP4K1, MAP6, MAPK10, MAPKAPK2, MATN2, MBNL3, MCAM, MCF2L2, MCHR1, MCTP1, MCUB, MDH1B, MDK, MECOM, MED12L, MEF2A, MEGF11, MEGF6, MEIS2, MELTF, MERTK, MEST, METRNL, MFAP2, MFAP4, MGARP, MGAT3, MGLL, MGST2, MICAL2, MICB, MIPOL1, MITF, MKRN3, MLKL, MLLT3, MMP14, MMP2, MNS1, MNX1, MOCS1, MORC4, MPDZ, MRAP2, MRC2, MRGPRE, MSI1, MSX1, MT1X, MT2A, MTM1, MTMR12, MTMR7, MTMR8, MVD, MYB, MYCL, MYO18A, MYO3B, MYO6, MYOM2, MYORG, MYRIP, MZF1, NAALAD2, NABP1, NADK2, NAP1L3, NAV1, NCAM2, NCR3LG1, NCS1, NDN, NDP, NDRG4, NECTIN2, NECTIN3, NEFH, NELL1, NFIA, NGFR, NID2, NINL, NKX2-5, NKX6-1, NLN, NLRC5, NMB, NMI, NMU, NNT, NOS1AP, NOTCH1, NOVA1, NPAS4, NPFF, NPPA, NPR1, NPTX2, NPTXR, NPY2R, NR2F1, NRARP, NRCAM, NRGN, NRN1, NRP1, NRP2, NSG1, NT5E, NTRK1, NUAK1, NUAK2, NUDT7, NUPR1, NXN, NXPH1, OAF, ODF2L, OLFML2B, OSTF1, OTOF, OXGR1, PABPC4L, PACS1, PAK1, PAK3, PALD1, PARP8, PARP9, PARVA, PARVB, PATJ, PBX1, PCDH10, PCDH18, PCDH9, PCDHA1, PCDHAC2, PCDHB10, PCDHB11, PCDHB12, PCDHB13, PCDHB15, PCDHB8, PCDHGA1, PCDHGA2, PCDHGA3, PCGF5, PCOLCE, PCSK6, PCYT1B, PDE11A, PDE4C, PDE7B, PDGFA, PDGFD, PDGFRA, PDGFRB, PDLIM1, PDLIM4, PDZD2, PDZRN3, PEG10, PEG3, PELI2, PER3, PEX11B, PEX5L, PGGHG, PGLS, PHC1, PHF7, PHLDA1, PHLDA3, PIANP, PIK3CB, PIRT, PITPNM2, PKHD1, PKP2, PLAU, PLBD1, PLCL1, PLCL2, PLCXD2, PLEKHH1, PLIN3, PLK2, PLP2, PLPPR2, PLPPR4, PLPPR5, PLS3, PLSCR1, PLXDC2, PMP22, PNCK, PNMA2, PODXL, POGLUT3, POP1, POU3F3, POU4F1, PPARD, PPFIBP1, PPFIBP2, PPL, PPM1E, PPP2R2C, PRAME, PRDM8, PRICKLE2, PRLHR, PROCR, PROKR1, PROX1, PRR16, PRR5, PRSS12, PRSS8, PRTG, PSMB8, PTCHD1, PTGER3, PTGS1, PTK2, PTMS, PTN, PTPN21, PTPRE, PTPRJ, PTPRK, PTPRM, PTPRO, PTPRU, PTRHD1, PURG, PXDN, PYDC2, PYGM, PYGO1, QPCT, RAB31, RAB33A, RAB37, RAB39B, RAD52, RAI14, RALGDS, RAPGEF2, RAPGEF4, RASAL2, RASD2, RASSF3, RAVER2, RBP1, RBPMS, RD3, REC8, REEP1, RERG, REST, RETREG1, RFTN1, RHBDL3, RHOF, RIBC2, RIC1, RIDA, RIMS1, RIMS4, RIPOR3, RNF112, RNF122, RNF150, RNF175, RNF217, RPP40, RSAD2, RTL1, RYR2, S100A3, S1PR1, S1PR2, S1PR3, SAMSN1, SATB1, SATB2, SBK1, SCARA3, SCARF2, SCG5, SCGN, SCML4, SCN1A, SCN2A, SCN3A, SCN4B, SCUBE1, SDC2, SDK1, SDK2, SEC24D, SELENBP1, SEMA5B, SEMA7A, SEPTIN10, SERPINE2, SERPINF1, SESTD1, SEZ6L, SH2D3C, SH3BGRL2, SH3BGRL3, SH3RF3, SHD, SHISA3, SHROOM3, SIAE, SINHCAF, SIPA1L2, SIX4, SLC16A14, SLC16A9, SLC18A3, SLC1A3, SLC1A4, SLC25A29, SLC25A42, SLC27A3, SLC27A6, SLC29A4, SLC2A13, SLC32A1, SLC35C1, SLC40A1, SLC44A1, SLC6A15, SLC6A17, SLC6A2, SLC7A11, SLC7A14, SLC7A4, SLC8A1, SLC9A5, SLIT1, SLITRK1, SLITRK5, SLITRK6, SMIM18, SMO, SMPD3, SMTNL2, SMYD3, SNAI1, SNCA, SNCG, SNX21, SOCS3, SOSTDC1, SOWAHC, SOX5, SPAG4, SPARC, SPARCL1, SPART, SPATA18, SPATA46, SPOCK1, SPOCK2, SPOCK3, SPRYD7, SPSB2, SRC, SRPK3, SRPX, SRSF12, SSTR2, SSTR5, SSUH2, ST18, ST3GAL6, ST6GAL1, ST6GALNAC5, ST8SIA2, STARD4, STEAP3, STK38L, STMN2, STMN4, STOML1, STON1, STPG1, STRAP, STXBP1, SYN2, SYNDIG1, SYNGR4, SYNM, SYT13, SYT16, SYT2, TAGLN3, TANC1, TAP1, TAS2R13, TAS2R19, TAS2R20, TAS2R30, TBC1D32, TEAD2, TEAD3, TEK, TEX15, TEX9, TFG, TGFB1, TGFB3, TGIF2, TGM2, TH, THEM6, THNSL2, TIFA, TIGD4, TLL2, TLR4, TM4SF1, TM4SF4, TMC6, TMEFF1, TMEFF2, TMEM117, TMEM119, TMEM132E, TMEM150C, TMEM169, TMEM170A, TMEM18, TMEM182, TMEM220, TMEM229A, TMEM231, TMEM240, TMEM255A, TMEM273, TMEM38A, TMEM51, TMEM63C, TMIGD2, TMSB15A, TNC, TNF, TNFAIP3, TNFRSF1A, TNFRSF1B, TNFRSF9, TNFSF13, TNFSF4, TOX, TOX3, TP53I13, TP53TG3B, TPM2, TPPP3, TPST2, TRIM21, TRIM28, TRIM29, TRIM36, TRIM59, TRIM61, TRIM67, TRMT2B, TRPM3, TRPM6, TRPM8, TSHZ3, TSPAN11, TSPAN15, TSPAN33, TSPAN4, TSPAN5, TSPAN7, TSPAN9, TSPOAP1, TTBK1, TTC39A, TUBA4A, TULP3, TUSC1, TVP23A, TWIST1, UBE2E2, UBE2QL1, ULBP2, ULK2, UNC13D, UNC5B, USP18, VAMP2, VAMP5, VANGL1, VANGL2, VASH2, VCAN, VEGFD, VILL, VIM, VLDLR, VPS36, VPS37D, VSIG2, VSTM2A, VSTM2L, VSTM4, VSX1, VTCN1, VWDE, WASF3, WNT11, WNT5B, WWC1, WWC2, XK, YOD1, ZBED3, ZBTB7C, ZBTB8A, ZCCHC2, ZDBF2, ZDHHC22, ZFP2, ZFP28, ZFPM1, ZIC1, ZIK1, ZMAT4, ZNF135, ZNF208, ZNF239, ZNF256, ZNF257, ZNF266, ZNF28, ZNF329, ZNF334, ZNF385A, ZNF415, ZNF418, ZNF442, ZNF454, ZNF470, ZNF492, ZNF518B, ZNF528, ZNF536, ZNF540, ZNF556, ZNF558, ZNF560, ZNF563, ZNF568, ZNF578, ZNF582, ZNF599, ZNF600, ZNF610, ZNF611, ZNF614, ZNF626, ZNF665, ZNF676, ZNF716, ZNF726, ZNF728, ZNF729, ZNF732, ZNF783, ZNF793, ZNF880, ZNF891, ZNF99, ZNG1F, ZSCAN31, ZSWIM6
Column: 42003_2021_2958_MOESM3_ESM.xlsx-DE_in_common-Ensembl_ID
Caption: Transcriptomic analyses of SK-N-Be2c-Control and –sgTWIST**1**  Supplementary Data 1

Genes (1174): ABAT, ABCA12, ABCA5, ABCB10, ABHD17C, ABHD2, ABI3BP, ABR, ACBD7, ACKR3, ACP5, ACSL6, ACSM3, ACTL6B, ACTL8, ACTN2, ACVRL1, ADAM23, ADAMTS1, ADAMTS19, ADAMTS2, ADAMTSL3, ADCY1, ADCY6, ADCYAP1, ADD2, ADGRA2, ADGRL3, ADI1, ADORA1, ADORA2A, ADPRHL1, ADRA2A, ADRB2, AEBP1, AFAP1L1, AGAP1, AGAP2, AGPAT2, AGT, AHNAK, AJUBA, AKAP12, AKR1C1, AKR1C2, AKR1C3, AKR1C4, AKR7A3, ALDH1L1, AMACR, AMH, AMOT, AMOTL2, ANTXR1, AOX1, AP3B2, APLN, APOBEC3B, AQP2, AQP5, ARG2, ARHGAP10, ARHGAP18, ARHGAP24, ARHGAP32, ARHGAP36, ARHGDIB, ARHGEF10L, ARHGEF6, ARL15, ARL4C, ARNT2, ARRDC2, ARSD, ASAP3, ASCL1, ASPDH, ASPHD2, ATL3, ATOSB, ATP2B3, ATP2B4, ATP6V1G2, AXIN2, AXL, B3GALT2, B3GAT1, B3GAT3, B4GALNT3, BAIAP2, BBS12, BCHE, BCL2L11, BCL6B, BDH2, BDKRB2, BEGAIN, BEND4, BMERB1, BMP7, BMP8B, BOC, BST2, BTBD1, BTBD17, BTG3, BTN3A3, C11orf87, C12orf60, C14orf39, C1QTNF5, C1R, C1orf226, C2CD2, C3orf18, C5, C7, C9orf85, CA10, CA9, CABP7, CACHD1, CACNA1C, CACNA1G, CACNG2, CADM2, CALCRL, CALHM6, CALY, CAMK2N1, CARS2, CASKIN1, CBLB, CBR3, CCBE1, CCDC149, CCDC15, CCDC181, CCDC184, CCDC3, CCDC88C, CCND1, CCSER1, CD101, CD200, CD276, CD40, CD55, CD58, CD74, CD79B, CD99, CDC50A, CDCA7L, CDH10, CDH11, CDH12, CDH7, CDHR3, CDK10, CDK9, CDKN2A, CDKN2B, CERS1, CERS3, CFAP300, CFAP46, CFAP77, CGN, CGNL1, CHAT, CHGB, CHRM3, CHST1, CHST15, CHST7, CHST8, CISD1, CLCN4, CLCNKA, CLDND1, CLMB, CLMP, CLVS1, CMBL, CMC4, CMKLR1, CMKLR2, CMPK2, CMTM4, CMTM7, CMTM8, CNIH2, CNN3, CNNM1, CNTN2, CNTN4, CNTNAP2, CNTNAP5, COBLL1, COL27A1, COL6A6, COLEC12, COLQ, COPZ2, CORO2B, COX17, COX4I2, CPE, CPEB1, CPED1, CPLX1, CPNE7, CPOX, CPT1C, CPVL, CRABP1, CRABP2, CRACR2A, CRB2, CREG1, CRH, CRISPLD1, CRYAB, CRYGD, CRYL1, CSRP1, CSRP2, CTDSPL, CX3CL1, CXCL12, CYB561, CYBB, CYP4V2, CYP7B1, CYSLTR2, DACH1, DAGLA, DCHS1, DCLK1, DCN, DCP1B, DDO, DDR1, DDX25, DEFB1, DENND2A, DGKB, DGKH, DGKK, DHRS2, DIPK1B, DIPK2A, DKK1, DLG2, DMD, DMTN, DNAJA4, DNAJC6, DNALI1, DOCK11, DOCK4, DOK1, DOK4, DOP1B, DPT, DRGX, DSC3, DSE, DTNA, DTX1, DTX3L, DUSP10, DUSP22, DYNC2H1, DYRK4, EBF4, ECI2, ECM1, EDIL3, EFCAB10, EFNB2, EGFL7, EGFLAM, ELAVL2, ELF1, ELN, EMILIN1, EMP3, ENOX1, ENPP2, ENTPD3, EPAS1, EPB41L1, EPB41L3, EPB41L4B, EPHA2, EPHA6, EPHB1, EPHX1, ERBB4, ESAM, ESYT3, ETNK2, EVA1B, EVA1C, EVI5L, EXOC6B, EXPH5, FAAH, FAIM2, FAM124B, FAM163B, FAM169A, FAM171A1, FAM229B, FAM47E, FAM50B, FAM78A, FAM89A, FAR2, FAT1, FBLN2, FBN1, FBXO32, FBXO4, FCN2, FES, FEV, FFAR2, FGD4, FGD5, FGF1, FGF13, FGF2, FGFR1OP2, FGL1, FHAD1, FILIP1L, FKBP1B, FLNC, FLRT2, FMN2, FMNL1, FMNL2, FMOD, FNDC5, FOXD1, FRAS1, FREM1, FRMD4B, FRZB, FSHR, FSTL1, FUCA1, FUT9, FXYD5, FYCO1, GAB3, GABARAPL1, GABRA1, GABRB1, GABRG2, GABRQ, GADD45G, GAL3ST3, GALNT13, GALNT18, GALNT7, GALNTL6, GALR1, GARIN1A, GATA2, GBGT1, GCA, GCH1, GDF15, GDNF, GEM, GFOD1, GFRA3, GJD2, GLB1L2, GLIPR2, GMDS, GNAI1, GNAQ, GNB3, GNG11, GNPTAB, GOLGA7B, GOLGA8B, GPC2, GPC3, GPC5, GPD1L, GPD2, GPR137B, GPR156, GPR161, GPR171, GPR85, GPRC5B, GPRC5C, GREB1, GRIA2, GRIN1, GRM7, GSDMD, GSE1, GSN, GUCA1A, GXYLT2, H1-0, H2AJ, H2BC3, H3C11, H3C3, H4C13, H4C16, HACD2, HAND2, HAPLN1, HBQ1, HCN1, HCN2, HEG1, HES6, HEY1, HGF, HIVEP2, HIVEP3, HLF, HOMER1, HOXA5, HOXA6, HOXC13, HOXD11, HRK, HS3ST3A1, HS6ST3, HSD17B3, HSPA1A, HSPA2, HSPB8, HTR1E, HTR3A, HTRA1, HYCC1, HYKK, HYLS1, ID1, IFI16, IFI30, IFI35, IFT74, IGDCC4, IGFBP4, IGFBP7, IGFBPL1, IGLON5, IGSF1, IGSF9, IGSF9B, IKBKE, IL10RA, IL13RA2, IL17RD, IL2RB, IL6R, IMPA2, INHBA, INKA2, INSM1, IPMK, IQGAP1, IQSEC2, IQSEC3, IRAG1, IRX6, ISG15, ISYNA1, ITGA11, ITGA3, ITGA6, ITGB3, ITPR3, ITPRIPL2, JADE2, JAG2, JAK2, JAKMIP3, KANK2, KATNAL1, KATNAL2, KCNC4, KCND3, KCNG1, KCNG3, KCNJ14, KCNK1, KCNK10, KCNK12, KCNK3, KCNN4, KCNQ5, KCNT1, KCNV2, KCTD12, KHK, KIAA0040, KIAA0825, KIF27, KIRREL1, KLF11, KLHDC8A, KLHL35, KLHL4, KLHL5, KRAS, KRT19, KRT32, L3MBTL3, L3MBTL4, LACC1, LAG3, LARGE1, LBH, LCN1, LCN6, LCP1, LDAF1, LDB3, LDHAL6A, LGR6, LHX9, LIMD2, LIN7A, LINGO2, LINGO4, LINS1, LITAF, LIX1, LLGL2, LMCD1, LMO2, LMO3, LNP1, LONRF2, LOX, LOXL1, LOXL3, LPAR3, LPIN3, LPP, LRIG1, LRP12, LRP4, LRP6, LRRC4C, LRRC7, LRRIQ1, LRRTM1, LTBP1, LTBR, LUM, LYN, LYST, LZTS3, MACF1, MACROH2A2, MAFF, MAGEA2, MAGEA2B, MAGED4, MAGED4B, MAGI1, MAMDC4, MAN2B2, MAOA, MAP1B, MAP1LC3A, MAP3K9, MAP4K1, MAP6, MAPK10, MAPKAPK2, MATN2, MBNL3, MCAM, MCF2L2, MCHR1, MCTP1, MCUB, MDH1B, MDK, MECOM, MED12L, MEF2A, MEGF11, MEGF6, MEIS2, MELTF, MERTK, MEST, METRNL, MFAP2, MFAP4, MGARP, MGAT3, MGLL, MGST2, MICAL2, MICB, MIPOL1, MITF, MKRN3, MLKL, MLLT3, MMP14, MMP2, MNS1, MNX1, MOCS1, MORC4, MPDZ, MRAP2, MRC2, MRGPRE, MSI1, MSX1, MT1X, MT2A, MTM1, MTMR12, MTMR7, MTMR8, MVD, MYB, MYCL, MYO18A, MYO3B, MYO6, MYOM2, MYORG, MYRIP, MZF1, NAALAD2, NABP1, NADK2, NAP1L3, NAV1, NCAM2, NCR3LG1, NCS1, NDN, NDP, NDRG4, NECTIN2, NECTIN3, NEFH, NELL1, NFIA, NGFR, NID2, NINL, NKX2-5, NKX6-1, NLN, NLRC5, NMB, NMI, NMU, NNT, NOS1AP, NOTCH1, NOVA1, NPAS4, NPFF, NPPA, NPR1, NPTX2, NPTXR, NPY2R, NR2F1, NRARP, NRCAM, NRGN, NRN1, NRP1, NRP2, NSG1, NT5E, NTRK1, NUAK1, NUAK2, NUDT7, NUPR1, NXN, NXPH1, OAF, ODF2L, OLFML2B, OSTF1, OTOF, OXGR1, PABPC4L, PACS1, PAK1, PAK3, PALD1, PARP8, PARP9, PARVA, PARVB, PATJ, PBX1, PCDH10, PCDH18, PCDH9, PCDHA1, PCDHAC2, PCDHB10, PCDHB11, PCDHB12, PCDHB13, PCDHB15, PCDHB8, PCDHGA1, PCDHGA2, PCDHGA3, PCGF5, PCOLCE, PCSK6, PCYT1B, PDE11A, PDE4C, PDE7B, PDGFA, PDGFD, PDGFRA, PDGFRB, PDLIM1, PDLIM4, PDZD2, PDZRN3, PEG10, PEG3, PELI2, PER3, PEX11B, PEX5L, PGGHG, PGLS, PHC1, PHF7, PHLDA1, PHLDA3, PIANP, PIK3CB, PIRT, PITPNM2, PKHD1, PKP2, PLAU, PLBD1, PLCL1, PLCL2, PLCXD2, PLEKHH1, PLIN3, PLK2, PLP2, PLPPR4, PLPPR5, PLS3, PLSCR1, PLXDC2, PMP22, PNCK, PNMA2, PODXL, POGLUT3, POP1, POU3F3, POU4F1, PPARD, PPFIBP1, PPFIBP2, PPL, PPM1E, PPP2R2C, PRAME, PRDM8, PRICKLE2, PRLHR, PROCR, PROKR1, PROX1, PRR16, PRR5, PRSS12, PRSS8, PRTG, PSMB8, PTCHD1, PTGER3, PTGS1, PTK2, PTMS, PTN, PTPN20, PTPN21, PTPRE, PTPRJ, PTPRK, PTPRM, PTPRO, PTPRU, PTRHD1, PURG, PXDN, PYDC2, PYGM, PYGO1, QPCT, RAB31, RAB33A, RAB37, RAB39B, RAD52, RAI14, RALGDS, RAPGEF2, RAPGEF4, RASAL2, RASD2, RASSF3, RAVER2, RBP1, RBPMS, RD3, RDM1, REC8, REEP1, RERG, REST, RETREG1, RFLNA, RFTN1, RHBDL3, RHOF, RIBC2, RIC1, RIDA, RIMS1, RIMS4, RIPOR3, RNF112, RNF122, RNF150, RNF175, RNF217, RPP40, RSAD2, RTL1, RYR2, S100A3, S1PR1, S1PR2, S1PR3, SAMSN1, SATB1, SATB2, SBK1, SCARA3, SCARF2, SCG5, SCGN, SCML4, SCN1A, SCN2A, SCN3A, SCN4B, SCUBE1, SDC2, SDK1, SDK2, SEC24D, SELENBP1, SEMA5B, SEMA7A, SERPINE2, SERPINF1, SESTD1, SEZ6L, SH2D3C, SH3BGRL2, SH3BGRL3, SH3RF3, SHD, SHISA3, SHROOM3, SIAE, SINHCAF, SIPA1L2, SIX4, SLC16A14, SLC16A9, SLC18A3, SLC1A3, SLC1A4, SLC25A29, SLC25A42, SLC27A3, SLC27A6, SLC29A4, SLC2A13, SLC32A1, SLC35C1, SLC40A1, SLC44A1, SLC6A15, SLC6A17, SLC6A2, SLC7A11, SLC7A14, SLC7A4, SLC8A1, SLC9A5, SLIT1, SLITRK1, SLITRK5, SLITRK6, SMIM18, SMO, SMPD3, SMTNL2, SMYD3, SNAI1, SNCA, SNCG, SNX21, SOCS3, SOSTDC1, SOWAHC, SOX5, SPAG4, SPARC, SPARCL1, SPART, SPATA18, SPATA46, SPOCK1, SPOCK2, SPOCK3, SPRYD7, SPSB2, SRC, SRPK3, SRPX, SRSF12, SSTR2, SSTR5, SSUH2, ST18, ST3GAL6, ST6GAL1, ST6GALNAC5, ST8SIA2, STARD4, STEAP3, STK38L, STMN2, STMN4, STOML1, STON1, STPG1, STRAP, STXBP1, SYN2, SYNDIG1, SYNGR4, SYNM, SYT13, SYT16, SYT2, TAF9, TAGLN3, TANC1, TAP1, TAS2R13, TAS2R19, TAS2R20, TAS2R30, TBC1D32, TEAD2, TEAD3, TEK, TEX15, TEX9, TFG, TGFB1, TGFB3, TGIF2, TGM2, TH, THEM6, THNSL2, TIFA, TIGD4, TLL2, TLR4, TM4SF1, TM4SF4, TMC6, TMEFF1, TMEFF2, TMEM117, TMEM119, TMEM132E, TMEM150C, TMEM169, TMEM170A, TMEM18, TMEM182, TMEM220, TMEM229A, TMEM231, TMEM240, TMEM255A, TMEM273, TMEM38A, TMEM51, TMEM63C, TMIGD2, TMSB15A, TNC, TNF, TNFAIP3, TNFRSF1A, TNFRSF1B, TNFRSF9, TNFSF13, TNFSF4, TOX, TOX3, TP53I13, TP53TG3B, TPM2, TPPP3, TPST2, TRIM21, TRIM28, TRIM29, TRIM36, TRIM59, TRIM61, TRIM67, TRMT2B, TRPM3, TRPM6, TRPM8, TSHZ3, TSPAN11, TSPAN15, TSPAN33, TSPAN4, TSPAN5, TSPAN7, TSPAN9, TSPOAP1, TTBK1, TTC39A, TUBA4A, TULP3, TUSC1, TVP23A, TWIST1, UBE2E2, UBE2QL1, ULBP2, ULK2, UNC13D, UNC5B, USP18, VAMP2, VAMP5, VANGL1, VANGL2, VASH2, VCAN, VEGFD, VILL, VIM, VLDLR, VPS36, VPS37D, VSIG2, VSTM2A, VSTM2L, VSTM4, VSX1, VTCN1, VWDE, WASF3, WNT11, WNT5B, WWC1, WWC2, XK, XKR5, YOD1, ZBED3, ZBTB7C, ZBTB8A, ZCCHC2, ZDBF2, ZDHHC22, ZFP2, ZFP28, ZFPM1, ZIC1, ZIK1, ZMAT4, ZNF135, ZNF208, ZNF239, ZNF256, ZNF257, ZNF266, ZNF28, ZNF329, ZNF334, ZNF385A, ZNF415, ZNF418, ZNF442, ZNF454, ZNF470, ZNF492, ZNF518B, ZNF528, ZNF536, ZNF540, ZNF556, ZNF558, ZNF560, ZNF563, ZNF568, ZNF578, ZNF582, ZNF599, ZNF600, ZNF610, ZNF611, ZNF614, ZNF626, ZNF665, ZNF676, ZNF716, ZNF726, ZNF727, ZNF728, ZNF729, ZNF732, ZNF783, ZNF793, ZNF880, ZNF891, ZNF99, ZNG1F, ZSCAN31, ZSWIM6
Column: 42003_2021_2958_MOESM3_ESM.xlsx-DE_in_common-Gene_name
Caption: Transcriptomic analyses of SK-N-Be2c-Control and –sgTWIST**1**  Supplementary Data 1

Genes (656): ABHD14B, ABI2, ABLIM1, ACAP2, ACAT1, ACBD7, ACO1, ACP1, ACP5, ACTL8, ACTR2, ACTR3, ACYP1, ADA, ADAM22, ADAMTS1, ADAMTS19, ADAMTS7, ADAMTS9, ADAMTSL3, ADCYAP1, ADD1, ADGRG2, ADI1, AFDN, AHNAK, AIP, AKAP12, AKR1C1, AKR1C2, AKR1C3, ALCAM, ALDH18A1, ALDH2, ALDH9A1, ALDOA, ANGPT2, ANGPTL2, ANXA5, AP2A1, APBA1, APEH, APEX1, APLP2, ARHGAP1, ARHGAP17, ARHGAP36, ARHGEF6, ARHGEF7, ARPC1A, ARPC2, ASAP1, ATAD3A, ATCAY, ATG3, ATP5F1A, ATP6V1A, ATRX, B2M, B4GALT5, B4GAT1, BAG3, BASP1, BCAT1, BCHE, BLOC1S1, BMP1, BROX, BTBD17, C2CD5, C5orf22, C7, CADM1, CALR, CALU, CANX, CAPN2, CAPRIN1, CARHSP1, CASK, CASP3, CBR1, CBX5, CCDC47, CCDC6, CCT2, CCT5, CCT6A, CD276, CD81, CDH10, CDH11, CDH7, CDK6, CDKN2A, CENPF, CEP44, CERT1, CFL2, CGREF1, CHAC2, CHAMP1, CHGB, CHLSN, CHST15, CIAO2A, CLIC1, CLSTN2, CLU, CLUH, CMBL, CMPK2, CNDP2, CNPY2, CNRIP1, CNTN1, CNTN2, COIL, COL18A1, COL22A1, COL5A1, COL6A6, COPS3, COPS5, COPS8, COTL1, COX17, COX4I1, CPD, CPLX1, CPOX, CPSF7, CRABP1, CRABP2, CRH, CRISPLD1, CRISPLD2, CRMP1, CROCC, CRYBG3, CRYGD, CRYZ, CS, CSK, CSRP1, CSRP2, CTCF, CTNNB1, CTSA, CTSB, CTSC, CUTA, CWC27, CXCL12, CYB5A, CYB5B, CYB5R3, CYFIP1, CYRIB, DBH, DBN1, DCN, DCPS, DCTN2, DCTPP1, DDAH1, DDC, DDR2, DDX47, DECR1, DHX29, DKC1, DKK1, DLAT, DNAJA1, DNAJC1, DNAJC6, DNASE2, DNM1L, DNPH1, DPP3, DPP7, DPYSL3, DPYSL5, DTNA, DUSP3, EDC4, EDIL3, EEA1, EFNB2, EGFL7, EGFLAM, EIF1, EIF2A, EIF2D, EIF3A, ELAVL3, ELAVL4, ELMO2, EMILIN1, EML1, EML4, ENG, ENO2, ENPP2, EPB41L1, EPHB2, EPS15L1, ERO1A, ERP29, ERP44, ESD, ETFA, EXTL2, EZR, FABP6, FAF1, FAH, FAIM, FAM107B, FAM3C, FAM50A, FARSA, FBLN1, FGFR1, FGL1, FHL1, FHL2, FHL3, FKBP10, FKBP14, FKBP15, FKBP2, FKBP4, FKBP7, FLNB, FLNC, FLT1, FRAS1, FSTL1, FUBP3, FURIN, G6PD, GABARAPL2, GAL, GALK2, GALNT2, GANAB, GAPDH, GAR1, GATA2, GATD3, GBE1, GCLM, GDF15, GFRA2, GFUS, GGH, GLRX, GLRX3, GLRX5, GM2A, GNPTG, GOT2, GPC1, GPD1L, GRSF1, GSKIP, GSS, GTF2F2, GTF3C2, H4C1, HADHA, HAGH, HARS1, HDAC4, HDDC3, HGF, HMBS, HMGCS1, HNRNPH3, HNRNPU, HNRNPUL1, HS6ST3, HSP90B1, HSPA2, HSPA4, HSPA5, HTATSF1, ICAM2, ICAM5, IDI1, IFI30, IGF2, IGF2BP1, IGF2R, IGFBP4, IGFBP7, IGFBPL1, IGSF8, IL13RA2, INA, INF2, INHBA, IPO5, IPO8, IQGAP1, IRGQ, ISG15, ISLR, ISYNA1, ITGA1, ITGA6, ITGB1, ITSN2, JUP, KCTD12, KPNA2, KRR1, KYAT1, LAMB1, LAMC1, LANCL1, LARP4, LBR, LCN1, LDB3, LDHB, LGALS3, LIMA1, LIN7C, LIPA, LMNB2, LOXL1, LRPPRC, LRRC17, LRRC47, LRRC4B, LRRTM1, LSM7, LTBP1, LUM, LYN, LYSMD2, M6PR, MACF1, MACROH2A2, MAN1A1, MANBA, MANF, MAP1B, MAP2, MAP2K2, MAPK1, MAPK14, MAT2B, MATN2, MCAM, MCM2, MCMBP, MDC1, MDK, ME1, METTL14, METTL3, MFAP2, MFGE8, MORC2, MPI, MSI2, MTAP, MTMR6, MYEF2, MYL6, NAA20, NAPA, NCKAP1, NDC80, NDRG2, NECTIN2, NEDD4L, NEFH, NEFL, NEFM, NENF, NES, NFASC, NFATC2IP, NHERF1, NHSL2, NLN, NOL3, NOP2, NOP56, NPC2, NPY, NRCAM, NRDC, NRP2, NT5DC1, NUDCD3, NUMA1, NXN, OAF, OLFM1, OLFM3, OXCT1, P3H3, P4HB, PACS1, PAFAH1B1, PARD3, PARG, PARK7, PAXX, PBDC1, PBX1, PCBD1, PCDH1, PCDH9, PCDHB2, PCDHGC3, PCOLCE, PCYT1A, PDCL, PDE12, PDGFD, PDIA3, PDIA4, PDIA6, PDLIM5, PFKP, PFN2, PGLS, PGRMC1, PHB1, PHOX2A, PIN1, PIN4, PITHD1, PKN1, PLAT, PLAU, PLCL1, PLCXD3, PLEC, PLOD1, PLOD3, PLS1, PM20D2, PMPCB, POFUT1, POLR1A, POLR1B, POLR1C, POLR2C, PPA1, PPFIBP1, PPM1B, PPM1E, PPM1G, PPP1R7, PPP2R5D, PPT1, PRCP, PRDX4, PRDX5, PRKACA, PRKAR1A, PRKAR2A, PRKCSH, PRMT7, PRPH, PRRC2A, PRRC2B, PRSS12, PRSS8, PSAP, PSAT1, PSMA6, PSMD5, PSME1, PSME2, PSME3, PTK2, PTK7, PTN, PTPRF, PTPRU, PTRHD1, PTS, PUM3, PYCR1, QPCT, QSOX1, QSOX2, RAB3A, RABL6, RAC1, RAD21, RALY, RBM26, RBM28, RBP1, RBP4, RCN1, RDX, RELN, REXO2, RGMB, RGS10, RIDA, RIOK1, RIOX2, RNASEH2A, RNH1, RNMT, RPH3A, RPL10, RPL13, RPL27, RPL31, RPL34, RPL35, RPL37A, RPL9, RPS14, RPS15, RSF1, RTL1, RTN4R, RWDD1, SBDS, SCFD1, SCG5, SCLY, SCP2, SCPEP1, SEC23IP, SEC24C, SEC24D, SELENBP1, SEMA3A, SEMA7A, SEPTIN10, SEPTIN9, SERPINE2, SETD7, SEZ6L, SGCE, SGTA, SH3BGRL3, SHANK2, SHD, SHMT1, SHMT2, SHOC2, SIAE, SLC10A4, SLC3A2, SLC7A5, SLFN5, SLIT3, SLK, SMS, SNAP25, SNF8, SPARC, SPARCL1, SPC24, SPOCK1, SPR, SPTBN2, SRP14, SRPX, SRSF9, SSRP1, ST6GAL1, STC2, STMN2, STOML2, SUGT1, SVIL, SYNPO2, TAGLN3, TARS1, TBC1D4, TERF2IP, TGFB1, THBS2, THOP1, THYN1, TIAL1, TIMP2, TMA16, TMOD1, TMOD2, TMPO, TNPO1, TNS1, TOM1L2, TP53I3, TPD52, TPM1, TRA2B, TRAPPC12, TRIM24, TRIM25, TRIM28, TRIO, TRMT10C, TRNT1, TTC38, TTI2, TTYH3, TUBA4A, TUBB3, TUBB6, TUBGCP2, TXNDC12, TXNDC5, TXNL1, UBA1, UBE2S, UBE3A, UBQLN1, UCHL5, UGGT1, UGP2, USP13, USP8, VAV2, VCAN, VCL, VCP, VEGFA, VGF, VIM, VIP, VPS25, VPS26B, VPS36, VSTM2A, WBP2, WDR13, WDR36, WDR91, WFS1, WRAP53, XPNPEP3, XPO4, YJU2, YWHAQ, ZC3H10, ZFR, ZRANB2
Column: 42003_2021_2958_MOESM8_ESM.xlsx-DE__Prot_secretome_FDR_0_02-Gene_names
Caption: containing both secreted proteins and extracellular vesicles released by tumor cells. These secretomes contained **6**  Supplementary Data 6

Genes (677): ABHD14B, ABI2, ABLIM1, ACAP2, ACAT1, ACBD7, ACO1, ACOT1, ACOT2, ACP1, ACP5, ACTL8, ACTR2, ACTR3, ACYP1, ADA, ADAM22, ADAMTS1, ADAMTS19, ADAMTS7, ADAMTS9, ADAMTSL3, ADCYAP1, ADD1, ADGRG2, ADGRL2, ADI1, AFDN, AHNAK, AIP, AKAP12, AKR1C1, AKR1C2, AKR1C3, ALCAM, ALDH18A1, ALDH2, ALDH9A1, ALDOA, ANGPT2, ANGPTL2, ANXA5, AP2A1, APBA1, APEH, APEX1, APLP2, ARHGAP1, ARHGAP17, ARHGAP36, ARHGEF6, ARHGEF7, ARPC1A, ARPC2, ARPC4, ARPC4-TTLL3, ASAP1, ATAD3A, ATCAY, ATG3, ATP5F1A, ATP6V1A, ATRX, B2M, B4GALT5, BAG3, BASP1, BCAT1, BCHE, BLOC1S1, BMP1, BROX, BTBD17, C2CD5, C5orf22, C7, CADM1, CALR, CALU, CANX, CAPN2, CAPRIN1, CARHSP1, CASK, CASP3, CBR1, CBX5, CCDC47, CCDC6, CCT2, CCT5, CCT6A, CD276, CD81, CDH10, CDH11, CDH7, CDK6, CDKN2A, CENPF, CEP44, CERT1, CFL2, CGREF1, CHAC2, CHAMP1, CHGB, CHLSN, CHST15, CIAO2A, CKMT1A, CKMT1B, CLIC1, CLSTN2, CLU, CLUH, CMBL, CMPK2, CNDP2, CNPY2, CNRIP1, CNTN1, CNTN2, COIL, COL18A1, COL22A1, COL5A1, COL6A6, COPS3, COPS5, COPS8, COTL1, COX17, COX4I1, CPD, CPLX1, CPOX, CPSF7, CRABP1, CRABP2, CRH, CRISPLD1, CRISPLD2, CRMP1, CROCC, CRYBG3, CRYGD, CRYZ, CS, CSK, CSRP1, CSRP2, CTCF, CTNNB1, CTSA, CTSB, CTSC, CUTA, CWC27, CXCL12, CYB5A, CYB5B, CYB5R3, CYFIP1, CYRIB, DBH, DBN1, DCN, DCPS, DCTN1, DCTN2, DCTPP1, DDAH1, DDC, DDR2, DDT, DDTL, DDX47, DECR1, DHX29, DKC1, DKK1, DLAT, DNAJA1, DNAJC1, DNAJC6, DNASE2, DNM1L, DNPH1, DPP3, DPP7, DPYSL3, DPYSL5, DTNA, DUSP3, EDC4, EDIL3, EEA1, EFNB2, EGFL7, EGFLAM, EIF1, EIF2A, EIF2D, EIF3A, ELAVL3, ELAVL4, ELMO2, EMILIN1, EML1, EML4, ENG, ENO2, ENPP2, EPHB2, EPS15L1, ERO1A, ERP29, ERP44, ESD, ETFA, EXTL2, EZR, FABP6, FAF1, FAH, FAIM, FAM107B, FAM3C, FAM50A, FARSA, FBLN1, FGFR1, FGL1, FHL1, FHL2, FHL3, FKBP10, FKBP14, FKBP15, FKBP2, FKBP4, FKBP7, FLNB, FLNC, FLT1, FRAS1, FSTL1, FUBP3, FURIN, GABARAPL2, GAL, GALK2, GALNT2, GANAB, GAPDH, GAR1, GATA2, GATD3, GBE1, GCLM, GDF15, GFRA2, GFUS, GGH, GLRX, GLRX3, GLRX5, GM2A, GNPTG, GOT2, GPC1, GPD1L, GRSF1, GSKIP, GSS, GTF2F2, GTF3C2, H2AC25, H2AC4, H2AC6, H2AX, H2BC12, H2BC14, H2BC15, H2BC18, H2BC5, H2BC9, H4C1, HADHA, HAGH, HARS1, HDAC4, HDDC3, HGF, HMBS, HMGCS1, HNRNPH3, HNRNPU, HNRNPUL1, HS6ST3, HSP90B1, HSPA2, HSPA4, HSPA5, HSPE1-MOB4, HTATSF1, ICAM2, ICAM5, IDI1, IFI30, IGF2, IGF2BP1, IGF2R, IGFBP4, IGFBP7, IGFBPL1, IGSF8, IL13RA2, INA, INF2, INHBA, IPO5, IPO8, IQGAP1, IRGQ, ISG15, ISLR, ISYNA1, ITGA1, ITGA6, ITGB1, ITSN2, JUP, KBTBD6, KBTBD7, KCTD12, KPNA2, KRR1, KYAT1, LAMB1, LAMC1, LANCL1, LARP4, LBR, LCN1, LDB3, LDHB, LGALS3, LIMA1, LIN7C, LIPA, LMNB2, LOXL1, LRPPRC, LRRC17, LRRC47, LRRC4B, LRRTM1, LSM7, LTBP1, LUM, LYN, LYSMD2, M6PR, MACF1, MACROH2A2, MAN1A1, MANBA, MANF, MAP1B, MAP2, MAP2K2, MAPK1, MAPK14, MAT2B, MATN2, MCAM, MCM2, MCMBP, MDC1, MDK, ME1, METTL14, METTL3, MFAP2, MFGE8, MOB4, MORC2, MPI, MSI2, MTAP, MTMR6, MYEF2, MYL6, NAA20, NAPA, NCKAP1, NDC80, NECTIN2, NEDD4L, NEFH, NEFL, NEFM, NENF, NES, NFASC, NFATC2IP, NHERF1, NHSL2, NLN, NOL3, NOP2, NOP56, NPC2, NPY, NRCAM, NRDC, NRP2, NT5DC1, NUDCD3, NXN, OAF, OLFM1, OLFM3, OXCT1, P4HB, PACS1, PAFAH1B1, PARD3, PARG, PARK7, PAXX, PBDC1, PBX1, PCBD1, PCDH1, PCDH9, PCDHB2, PCDHGC3, PCOLCE, PCYT1A, PDCL, PDE12, PDGFD, PDIA3, PDIA4, PDIA6, PDLIM5, PFKP, PFN2, PGLS, PGRMC1, PHB1, PHOX2A, PIN1, PIN4, PITHD1, PKN1, PLAT, PLAU, PLCL1, PLCXD3, PLEC, PLOD1, PLOD3, PLS1, PM20D2, PMPCB, POFUT1, POLR1A, POLR1B, POLR1C, POLR2C, PPA1, PPFIBP1, PPM1B, PPM1E, PPM1G, PPP1R7, PPP2R5D, PPT1, PRCP, PRDX4, PRDX5, PRKACA, PRKAR1A, PRKAR2A, PRKCE, PRKCH, PRKCSH, PRMT7, PRPH, PRRC2A, PRRC2B, PRSS12, PRSS8, PSAP, PSAT1, PSMA6, PSMD5, PSME1, PSME2, PSME3, PTK2, PTK7, PTN, PTPRF, PTPRU, PTRHD1, PTS, PUM3, PYCR1, QPCT, QSOX1, QSOX2, RAB3A, RABL6, RAC1, RAD21, RALY, RBM26, RBM28, RBP1, RCN1, RDX, RELN, REXO2, RGMB, RGS10, RIDA, RIOK1, RIOX2, RNASEH2A, RNH1, RNMT, RPH3A, RPL13, RPL27, RPL31, RPL34, RPL35, RPL37A, RPL9, RPLP0, RPS14, RPS15, RSF1, RTL1, RTN4R, RWDD1, SBDS, SCFD1, SCG5, SCLY, SCP2, SCPEP1, SEC23IP, SEC24C, SEC24D, SELENBP1, SEMA3A, SEMA7A, SEPTIN10, SEPTIN9, SERPINE2, SETD7, SEZ6L, SGCE, SGTA, SH3BGRL3, SHANK2, SHD, SHMT1, SHMT2, SHOC2, SIAE, SLC10A4, SLC3A2, SLC7A5, SLIT3, SLK, SMS, SNAP25, SNF8, SPARC, SPARCL1, SPC24, SPOCK1, SPR, SPTBN2, SRP14, SRPX, SRSF9, SSRP1, ST6GAL1, STC2, STMN2, STOML2, SUGT1, SUMO3, SUMO4, SVIL, SYNPO2, TAGLN3, TARS1, TBC1D4, TERF2IP, TGFB1, THBS2, THOP1, THYN1, TIAL1, TIMP2, TMA16, TMED7, TMED7-TICAM2, TMOD1, TMOD2, TNPO1, TNS1, TOM1L2, TP53I3, TPD52, TPM1, TRA2B, TRAPPC12, TRIM24, TRIM25, TRIM28, TRIO, TRMT10C, TRNT1, TTC38, TTI2, TTYH3, TUBA4A, TUBB3, TUBB6, TUBGCP2, TXNDC12, TXNDC5, TXNL1, UBA1, UBE2S, UBE3A, UBQLN1, UCHL5, UGGT1, UGP2, USP13, USP8, VAV2, VCAN, VCL, VCP, VEGFA, VGF, VIM, VIP, VPS25, VPS26B, VPS36, VSTM2A, WBP2, WDR13, WDR36, WDR91, WFS1, WRAP53, XPNPEP3, XPO4, YJU2, YWHAQ, ZC3H10, ZFR, ZRANB2
Column: 42003_2021_2958_MOESM8_ESM.xlsx-DE_Prot___RNAseq_FC_and_FDR-Gene
Caption: containing both secreted proteins and extracellular vesicles released by tumor cells. These secretomes contained **6**  Supplementary Data 6

Paper: PMC8755726 (part 4 of 5)
